Paper: PMC9683592
Source: Rummagene, which extracts columns of genes from supplementary tables. Genes are given as human symbols even where the study used another organism, and not in the table's order.

Column: pone.0272542.pdf-0-CARD11
Genes (15): CCL20, CD8A, CD1D, CCL18, CD3E, CCR5, CD3G, CD86, CD244, CCL4, CD72, CCL5, CD70, CD247, CD3D

Column: pone.0272542.pdf-0-CHGB
Genes (15): CXCL9, CXCL10, EGF, CXCL11, CXCL13, CR2, CXCR3, CHIT1, EBI3, CXCR6, CXCR4, ESRRB, CXCL5, ESM1, DLL4

Column: pone.0272542.pdf-0-ESRRG
Genes (15): GCGR, FABP6, HLA-DOB, FABP7, GNRH1, FGF1, FGF9, FAM3B, HCK, GZMB, GBP2, FCER1G, GNLY, FASLG, FCGR2B

Column: pone.0272542.pdf-0-HLA-DPB1
Genes (12): IL10RA, HLA-F, IDO1, IL12RB2, HLA-DQB1, HMOX1, ICOS, IL12RB1, HSPA6, HSPA2, HLA-G, HLA-DQA1

Column: pone.0272542.pdf-0-IL1RL1
Genes (15): INHBE, INHBB, ISG20, LCP2, ITGB2, KNG1, IL20RB, IL21R, ITGAL, IL2RA, LILRB3, IL2RB, KLRD1, LAT, ITK

Column: pone.0272542.pdf-0-LTB4R
Genes (15): PIK3R5, NR0B2, MCHR1, LYZ, PDGFRA, PAEP, NR1I3, MMP9, NR2E1, NOD2, MSR1, NOS1, MARCO, NMB, PF4V1
